Paper: PMC8762253
Source: Rummagene, which extracts columns of genes from supplementary tables. Genes are given as human symbols even where the study used another organism, and not in the table's order.

Column: fmolb-08-789927.nxml--Score; DataSheet2.docx-0-Gene
Caption: values were used to identify the top five hub genes in functional cluster 1 (**Table 2**)  Scores for the top five hub gene in functional cluster 1TIMP1LCN2IL6HMOX1SERPINE1
Genes (5): SERPINE1 MMP3 HMOX1 CXCL1 IL6

Column: fmolb-08-789927.nxml--Unnamed_6; DataSheet2.docx-0-Gene_1
Caption: values were used to identify the top five hub genes in functional cluster 1 (**Table 2**)  Scores for the top five hub gene in functional cluster 1TIMP1LCN2IL6HMOX1SERPINE1
Genes (5): LCN2 TIMP1 IL6 HMOX1 SERPINE1
